Paper: PMC4586738
Source: Rummagene, which extracts columns of genes from supplementary tables. Genes are given as human symbols even where the study used another organism, and not in the table's order.

Column: JCB_201502003.nxml--Gene
Caption: For expression analysis by qRT-PCR, cDNA was amplified using the primer sequences listed in **Table 2**  List of human primers for qRT-PCRACTBALK6BMP2BMP4BMP6BMP7BMP9BMP10BMPR2CXCL1ENGGAPDHICAM1ICAM2KLF2MCP1MSX1SELESELPSMAD1SMAD5VCAM1VEGF
Genes (23): VCAM1, ICAM2, CXCL1, SMAD1, SELP, SELE, MSX1, CCL2, BMP4, GAPDH, BMP2, KLF2, ICAM1, BMPR1B, VEGFA, BMPR2, SMAD5, BMP10, ENG, ACTB, BMP6, BMP7, GDF2
